Source: Rummagene, which extracts columns of genes from supplementary tables. Genes are given as human symbols even where the study used another organism, and not in the table's order.

Genes (17): SMC1A, PSMA1, SETD1B, PSMA4, SMC3, DNM1, FANCA, MED12, PSMA3, RNF111, KIFC3, SMURF1, RBX1, UBE2B, MED14, DDB1, RAD21
Column: 12864_2020_7047_MOESM1_ESM.docx-1-CHD4
Caption: were selected for confirmation in the secondary screen. A total of 63 miRNAs (Table S**1**)  Additional file 1: Supplementary note 1. Table S1. Hit genes for miRNA loss-of-function screen of human muscle differentiation process. Table S2. Hit genes for transcriptome profiling of human muscle differentiation process. Table S3. Hit genes for human oxidative DNA damage recognition loss-of-function screen. Table S4. Topological features of the integrated and PPI networks

Paper: PMC7491077
